Paper: PMC10754520
Gene lists read by software from the paper's tables and supplementary files (Rummagene). Names were converted to human gene symbols, whatever the organism studied; row order is not kept.

Column: Table_2.xlsx-Gene_list-Gene
Caption: Click here for additional data file
Genes (101): P4HA1 CTSL CYBA PLEC FXYD5 S100A11 LRRFIP1 RPS6KA5 CST7 SEPTIN11 ITGAL ANXA2 SYNE2 BHLHE40 CLIC1 RIPOR2 SOS1 GPI GLIPR1 GPR171 CLDND1 RUNX3 CIRBP H3-3B PPP1R14B CTSC RAC2 SKIL ZNF791 CD99 EIF3A LMNA S100A4 AHNAK GATA3 LCP2 KLRB1 CXCR3 RNF213 PMEPA1 LAPTM5 KLF6 ARRDC3 DOK2 PTGER2 LRRC58 KLF2 IRF4 SMURF2 TGFB1 C12orf75 RPS10 IFITM2 REEP5 LYAR RGS16 BNIP3L COTL1 LDHA SAMSN1 H1-4 IRF1 ZMAT3 GPRIN3 MT-ND6 PPIA TXN CD2 HLA-C HCST IL32 PLEKHO1 IER5 IL2RA CKLF PHPT1 ARHGDIB CD74 BBLN TIMP1 TXNIP CD7 MAF MT-ND5 STAT1 PGK1 MT-CO1 BCL9L HIGD2A LDLRAD4 H1-3 MYL12A TSC22D3 LGALS3 LGALS1 PFN1 GBP5 EMB PPP1R18 BNIP3 CCL5

Column: Table_4.xlsx-Gene_list_CFSElow-Gene
Caption: Click here for additional data file
Genes (43): RPL37A DUT RPSA MIF RPL23A DCTN4 ACTG1 YBEY SNRPF RPL4 TMSB10 S100A11 RPS21 EEF1A1 RBPMS FDFT1 UQCRQ FABP5 PLPP1 ITM2B MT-ATP8 RPS17 IL2RA RPS10 RPL37 TNFRSF4 RPL36 SAMSN1 CRIP1 CYP1B1 TOMM5 RPL39 HNRNPA1 FAU ARF5 STIP1 SQSTM1 ACTB NME2 NDFIP2 TNFRSF18 IFITM1 CAPG

Column: Table_4.xlsx-Gene_list_CFSEmed-Gene
Caption: Click here for additional data file
Genes (12): KRTCAP2 MOSMO TNFRSF18 CRIP1 SESN3 PABPC1 NME2 BCOR IL2RA RPS17 CD52 TPM4

Column: Table_4.xlsx-Gene_list_resting-Gene
Caption: Click here for additional data file
Genes (41): SAMSN1 IRF4 H3-3B GBP5 PPIA SOS1 CLIC1 PFN1 RAC2 IL32 IRF1 MT-ND6 RGS16 ARHGDIB CYBA KLRB1 PLEC RPS10 S100A4 BHLHE40 H1-3 HCST CD7 CD99 KLF6 MAF LGALS1 GPRIN3 STAT1 CD74 GPR171 S100A11 CD2 PMEPA1 IL2RA TXN CLDND1 REEP5 FXYD5 CCL5 IFITM2

Column: Table_4.xlsx-Gene_list_X4-Gene
Caption: Click here for additional data file
Genes (7): IL32 ITGB1 S100A4 ANXA1 KLF6 KLRB1 AHNAK

Column: Table_4.xlsx-Gene_list_R5-Gene
Caption: Click here for additional data file
Genes (28): LYAR TIMP1 HLA-B FXYD5 CYBA AHNAK ITGAL KLF6 KLRB1 PASK IL32 CD226 ANXA1 GZMA CLIC1 CCL5 GPR171 LRRN3 LIMS1 IL7R ITGB1 RPS26 HCST S100A4 SYNE2 ATF7IP2 CD2 CST7

Column: Table_1.xlsx-Gene_list_CFSElow-Gene
Caption: together, 10,000 from each population. For additional sample processing details, please refer to the **Supplementary Methods**  Click here for additional data file
Genes (254): NDUFB8 IFITM2 CIRBP PRP4K SARAF SAMD9 HLA-DRB1 IFI44L EVA1B POLR1H POLR2J2 CDC14A H1-3 HNRNPA0 H3-3B HOPX NBPF19 TUBB MT-ND6 ODF2L RPL37A TXNIP NME2 SNRK PNISR RABAC1 CDK6 PARP8 FAM111A OPTN MT1E COX17 MAT2A CD46 UBC TRA2B IL7R DDX3X ARGLU1 NOSIP TRADD CD84 SKI ITM2B LYAR CENPC RPL31 IDS VIM OXLD1 BLOC1S1 RPL39 STAT1 THEM4 CLEC2B ATM GADD45B CCR7 GBP1 H4C3 NDUFA11 PRDX1 CTSW RESF1 GIMAP1 ACTB MTERF4 SNRPG SAMD1 DUT FCER1G RIPOR2 TPP2 TUBA1B RPL4 TMBIM4 FGD3 CD81 EIF4A2 MX1 HNRNPA1 PLCG2 GZMM IRF7 MTHFD2 MAP3K1 IFITM1 MAF S100A11 RPS21 RPLP0 BCOR SRSF5 POLR2J TMSB10 ACTG1 BIN2 PCLAF PTGER2 LIMA1 PIM1 NDFIP1 TAF7 YWHAH IRF9 SP100 ORMDL1 RSRC2 KLRB1 ARRDC3 NAP1L1 IL2RA CDKN2D PNRC1 CCL5 SAT1 JAK1 ACTR3 BTG1 PABPC1 CRIP1 PLEK RGCC SMURF2 GIMAP2 SQSTM1 GNLY TNFRSF18 IFIT1 HLA-A EIF3L MPHOSPH8 CAPG CEBPD ABRACL RPL36 HCST EXOG ITGA4 PLAAT4 H1-4 SP110 H1-10 RPS26 CCNL1 UQCRQ RNASET2 GZMK IL32 FLT3LG NDUFC2 ISG20 LGALS3 CENPF TXN PCNA LDLRAD4 DNAJB1 HERC5 RPL17 XAF1 TRANK1 GZMA HSPE1 COTL1 MIF CD7 AGO2 TC2N TCP11L2 FTH1 CTSL LGALS1 RPL22 CREM CTSB SAMD9L GAPDH SMCHD1 RPS17 MAML2 ETS1 WDR1 KLRD1 PPP2R5C SAMSN1 BCL9L EEF1A1 PGK1 MIS18BP1 RAN CLMB H1-2 OST4 SKIL HMGA1 CLTA TNFAIP3 IFI6 LCP2 SLC25A5 CHMP4A ZFP36 SAMD3 KLRG1 BCL11B RBPMS IFIT3 RPS10 RPL37 SEC61G RNF145 CDC42 WARS1 MT-ATP8 IFI44 DDX60 NUCKS1 STMN1 ELK3 KLHL6 CLK1 DUSP4 FAU MX2 ACAP1 TOMM5 XIAP SESN3 LY6E GPSM3 JAML FYB1 SRRM2 HP1BP3 NIN TPM4 PBXIP1 MCUB PSMA2 NDFIP2 CD4 TXNRD1 SNRPF TGFB1 RPSA HEBP2 PPIA ISG15 MT-CO3 AHNAK PTPRC CCL4 ENO1

Column: Table_1.xlsx-Gene_list_CFSEmed-Gene
Caption: together, 10,000 from each population. For additional sample processing details, please refer to the **Supplementary Methods**  Click here for additional data file
Genes (28): TXN RPS10 GAPDH CDC42 ACTG1 NME2 RIPOR2 IL2RA BCOR SESN3 ACTB S100A11 CD52 HCST RPS17 STAT1 CCL5 GZMA HOPX CRIP1 LDLRAD4 TPM4 TMSB10 SKIL NKG7 MIF IFITM1 PLAAT4

Column: Table_1.xlsx-Gene_list_CFSEhigh-Gene
Caption: together, 10,000 from each population. For additional sample processing details, please refer to the **Supplementary Methods**  Click here for additional data file
Genes (21): TRA2B CRIP1 ANXA1 GPR171 MAF EIF2AK2 SYNE2 IFI44L RPS21 KLF6 AHNAK MIF IFI44 IFITM1 MX1 CD74 RPS10 ALOX5AP STAT1 TAB2 SOS1

Column: Table_3.xlsx-Gene_list_X4-Gene
Caption: Click here for additional data file
Genes (12): HCST IL32 ANXA1 FOS AHNAK KLRB1 CLIC1 CCL5 S100A4 KLF6 LYAR ITGB1

Column: Table_3.xlsx-Gene_list_R5-Gene
Caption: Click here for additional data file
Genes (29): HLA-E KLRB1 FXYD5 KLF6 IL32 CYBA ITGAL CLIC1 HCST CST7 ITGB1 LYAR SYNE2 HLA-B CD226 PDK1 TIMP1 S100A11 GPR171 GZMA GOLGA8A S100A4 CCL5 AHNAK PASK IQGAP2 ANXA1 IL7R CD2
